Gene lists read by software from the paper's tables and supplementary files (Rummagene). Names were converted to human gene symbols, whatever the organism studied; row order is not kept.

Genes (26): AR ARID1A CCND1 CDH1 CDKN2A CHEK2 CSF1R FBXW7 GATA3 HRAS IGF1R KRAS MAP2K4 MAP3K7 MUC1 MYC NF1 NF2 PALB2 RAD50 RB1 SMAD4 SMO STAT3 TERT TP53
Column: 41523_2017_26_MOESM9_ESM.xlsx-Sheet1-Supplementary_Table_S2_List_of_genes_from_the_OncoDEEP_clinical_cancer_panel_considered_as_biologically_relevant
Caption: Supplementary Tables S1 and **S2**  Supplementary Table S2

Genes (367): ABL1 ABL2 ACVR2A ADAM29 AKAP9 AKT1 AKT2 AKT3 ALK AMER1 APC AR ARAF ARFRP1 ARHGAP35 ARID1A ARID1B ARID2 ARID5B ASXL1 ATM ATR ATRX AURKA AURKB AXIN1 AXIN2 AXL B2M BAG4 BAP1 BCL11A BCL2 BCL2A1 BCL2L1 BCL2L2 BCL6 BCOR BIRC2 BIRC7 BLM BMPR2 BPTF BRAF BRCA1 BRCA2 BRIP1 BUB1B CALR CARD11 CASP8 CBFB CBL CCND1 CCND2 CCND3 CCNE1 CDC6 CDC73 CDH1 CDK12 CDK4 CDK6 CDK8 CDKN1A CDKN1B CDKN2A CDKN2B CDKN2C CEBPA CHD1 CHD8 CHEK1 CHEK2 CHUK CIC CKS1B COL2A1 CREBBP CRKL CTCF CTNNA1 CTNNB1 CTNND1 CUX1 DAXX DCUN1D1 DDR2 DDX11 DDX3X DDX5 DICER1 DNMT3A E2F3 EEF1A2 EGFR EIF5A2 ELK3 EP300 EP400 EPHA3 EPHB1 ERBB2 ERBB3 ERBB4 ESR1 ETV1 ETV4 ETV5 ETV6 EWSR1 EZH2 FADD FANCA FANCC FANCD2 FANCE FANCF FANCG FAS FBXO11 FBXW7 FGFR1 FGFR2 FGFR3 FGFR4 FH FLT1 FLT3 FLT4 FOXA1 FOXA2 FOXL2 FOXO1 FOXP1 GAB2 GATA1 GATA2 GATA3 GATA6 GNA11 GNAQ GNAS GPC5 GRB2 GRB7 GRIN2A H3-3A H3-3B H3C2 HLA-A HLA-B HMGA2 HNF1A HRAS HSPA8 ID1 IDH1 IDH2 IGF1R IGF2R IKBKE IL7R INHBA IRS2 JAK1 JAK2 JAK3 JUN KDM5A KDM5C KDM6A KDR KEAP1 KIT KLF6 KMT2A KMT2C KRAS MAFA MAP2K1 MAP2K2 MAP2K4 MAP2K5 MAP2K6 MAP2K7 MAP3K1 MAP3K11 MAP3K12 MAP3K13 MAP3K14 MAP3K2 MAP3K3 MAP3K4 MAP3K5 MAP3K6 MAP3K7 MAP3K8 MAP3K9 MAP4K3 MAP4K4 MAPK1 MAPK10 MAPK7 MAPK8 MAPK9 MCL1 MDM2 MDM4 MED12 MED29 MEN1 MET MGA MITF MLH1 MLLT3 MPL MRAS MRE11 MSH2 MSH6 MSN MTDH MTOR MUTYH MYB MYC MYCL MYCN MYD88 MYOC NBN NBPF10 NCOA2 NCOA3 NCOR1 NCOR2 NF1 NF2 NFE2L2 NGFR NKX2-1 NOTCH1 NOTCH2 NOTCH3 NOTCH4 NPM1 NRAS NSD2 NSD3 NTRK1 NTRK2 NTRK3 PAK1 PAK3 PALB2 PAX5 PAX9 PBRM1 PDGFRA PDGFRB PHGDH PIK3C2A PIK3C2B PIK3C2G PIK3C3 PIK3CA PIK3CB PIK3CG PIK3R1 PIK3R2 PIM1 PLCG1 POU1F1 PPM1D PPP2R1A PRDM1 PREX2 PRKAR1A PTCH1 PTEN PTK6 PTP4A1 PTPN11 PTPRB RAB23 RAB25 RAC1 RAD21 RAD50 RAD51 RAF1 RARA RASA1 RB1 REG4 RET RHEB RHOA RICTOR RNF213 RNF43 ROBO1 ROBO2 ROS1 RPS6KB1 RPTOR RRM2B RSPO2 RSPO3 RUNX1 SETD2 SF3B1 SHC1 SKP2 SLIT2 SMAD2 SMAD3 SMAD4 SMARCA4 SMARCB1 SMC1A SMC3 SMO SMURF1 SOCS1 SOX10 SOX2 SOX9 SPOP SRC SRSF2 STAG2 STAT3 STAT4 STK11 SUFU TBX22 TBX3 TCF7L2 TERT TET2 TGFBR2 TMPRSS2 TNFAIP3 TOP1 TP53 TRAF2 TSC1 TSC2 TSHR U2AF1 USP9X VEGFA VHL WSB1 WT1 XPA XPC XPO1 YAP1 ZBTB10 ZFHX3 ZNF217 ZNF639 ZRSR2
Column: 41523_2017_26_MOESM11_ESM.xlsx-Sheet1-Supplementary_Table_S4_List_of_371_cancer_related_genes_targeted_by_the_Illumina_custom_panel
Caption: The exonic regions of 371 cancer related genes (Supplementary Table **S4**)  Supplementary Table S4

Genes (7): BRAF EGFR KRAS NRAS PDGFRA PIK3CA PTEN
Column: 41523_2017_26_MOESM12_ESM.xlsx-Supplementary_Table_S5-Supplementary_Table_S5_Alpha_list_of_target_genes_for_which_mutations_10_VAF_were_accepted
Caption: 10% in the tumour sample. For an alpha list of target genes (Supplementary Table **S5**)  Supplementary Table S5

Genes (47): AKT1 ARAF ATM BRAF BRCA1 BRCA2 CTNNB1 DDR2 EGFR ERBB2 ERBB3 ERBB4 ESR1 FGFR1 FGFR2 FGFR3 FGFR4 GNA11 GNAQ GNAS IDH1 IDH2 JAK2 KIT MAP2K1 MAP2K2 MET MLH1 MSH2 MSH6 MTOR NOTCH1 NRAS NTRK1 NTRK2 NTRK3 PDGFRA PDGFRB PIK3CA PIK3CB PIK3CD PMS1 PMS2 PTEN RET TSC1 TSC2
Column: 41523_2017_26_MOESM8_ESM.xlsx-Sheet1-Supplementary_Table_S1_List_of_genes_from_the_OncoDEEP_clinical_cancer_panel_considered_as_actionable
Caption: Supplementary Tables **S1**  Supplementary Table S1

Genes (408): ABL1 ABL2 ACVR2A ADAMTS20 ADGRA2 ADGRB3 ADGRL3 AFF1 AFF3 AKAP9 AKT1 AKT2 AKT3 ALK AMER1 APC AR ARID1A ARID2 ARNT ASXL1 ATF1 ATM ATR ATRX AURKA AURKB AURKC AXL BAP1 BCL10 BCL11A BCL11B BCL2 BCL2L1 BCL2L2 BCL3 BCL6 BCL9 BCR BIRC2 BIRC3 BIRC5 BLM BLNK BMPR1A BRAF BRD3 BRIP1 BTK BUB1B CARD11 CBL CCND1 CCND2 CCNE1 CD79A CD79B CDC73 CDH1 CDH11 CDH2 CDH20 CDH5 CDK12 CDK4 CDK6 CDK8 CDKN2A CDKN2B CDKN2C CEBPA CHEK1 CHEK2 CIC CILK1 CKS1B CMPK1 COL1A1 CRBN CREB1 CREBBP CRKL CRTC1 CSF1R CSMD3 CTNNA1 CTNNB1 CYLD CYP2C19 CYP2D6 DAXX DCC DDB2 DDIT3 DDR2 DEK DICER1 DNMT3A DPYD DST EGFR EML4 EP300 EP400 EPHA3 EPHA7 EPHB1 EPHB4 EPHB6 ERBB2 ERBB3 ERBB4 ERCC1 ERCC2 ERCC3 ERCC4 ERCC5 ERG ESR1 ETS1 ETV1 ETV4 EXT1 EXT2 EZH2 FANCA FANCC FANCD2 FANCF FANCG FAS FBXW7 FGFR1 FGFR2 FGFR3 FGFR4 FH FLCN FLI1 FLT1 FLT3 FLT4 FN1 FOXL2 FOXO1 FOXO3 FOXP1 FOXP4 FZR1 G6PD GATA1 GATA2 GATA3 GDNF GNA11 GNAQ GNAS GRM8 GUCY1A2 HCAR1 HIF1A HLF HNF1A HOOK3 HRAS HSP90AA1 HSP90AB1 IDH1 IDH2 IGF1R IGF2 IGF2R IKBKB IKBKE IKZF1 IL2 IL21R IL6ST IL7R ING4 IRF4 IRS2 ITGA10 ITGA9 ITGB2 ITGB3 JAK1 JAK2 JAK3 JUN KAT6A KAT6B KDM5C KDM6A KDR KEAP1 KIT KLF6 KMT2A KMT2C KNL1 KRAS LAMP1 LCK LIFR LPP LRP1B LTF LTK MAF MAFB MAGEA1 MAGI1 MALT1 MAML2 MAP2K1 MAP2K2 MAP2K4 MAP3K7 MAPK1 MAPK8 MARK1 MARK4 MBD1 MCL1 MDM2 MDM4 MEN1 MET MITF MLH1 MLLT10 MMP2 MN1 MPL MRE11 MSH2 MSH6 MTOR MTR MTRR MUC1 MUTYH MYB MYC MYCL MYCN MYD88 MYH11 MYH9 NBN NCOA1 NCOA2 NCOA4 NF1 NF2 NFE2L2 NFKB1 NFKB2 NIN NKX2-1 NLRP1 NOTCH1 NOTCH2 NOTCH4 NPM1 NRAS NSD1 NSD2 NTRK1 NTRK3 NUMA1 NUP214 NUP98 PAK3 PALB2 PARP1 PAX3 PAX5 PAX7 PAX8 PBRM1 PBX1 PDE4DIP PDGFB PDGFRA PDGFRB PER1 PGAP3 PHOX2B PIK3C2B PIK3CA PIK3CB PIK3CD PIK3CG PIK3R1 PIK3R2 PIM1 PKHD1 PLAG1 PLCG1 PLEKHG5 PML PMS1 PMS2 POT1 POU5F1 PPARG PPP2R1A PRDM1 PRKAR1A PRKDC PSIP1 PTCH1 PTEN PTGS2 PTPN11 PTPRD PTPRT RAD50 RAF1 RALGDS RARA RB1 RECQL4 REL RET RHOH RNASEL RNF2 RNF213 ROS1 RPS6KA2 RRM1 RUNX1 RUNX1T1 SAMD9 SBDS SDHA SDHB SDHC SDHD SEPTIN9 SETD2 SF3B1 SGK1 SH2D1A SMAD2 SMAD4 SMARCA4 SMARCB1 SMO SMUG1 SOCS1 SOX11 SOX2 SRC SSX1 STK11 STK36 SUFU SYK SYNE1 TAF1 TAF1L TAL1 TBX22 TCF12 TCF3 TCF7L1 TCF7L2 TCL1A TET1 TET2 TFE3 TGFBR2 TGM7 THBS1 TIMP3 TLR4 TLX1 TNFAIP3 TNFRSF14 TNK2 TOP1 TP53 TPR TRIM24 TRIM33 TRIP11 TRRAP TSC1 TSC2 TSHR UBR5 UGT1A1 USP9X VHL WAS WRN WT1 XPA XPC XPO1 XRCC2 ZNF384 ZNF521
Column: 41523_2017_26_MOESM10_ESM.xlsx-Sheet1-Supplementary_Table_S3_List_of_409_cancer_related_genes_targeted_by_the_Ion_Torrent_OncoDEEP_clinical_panel
Caption: AmpliSeq design panel targeting the exonic regions of 409 cancer related genes (Supplementary Table **S3**)  Supplementary Table S3

Paper: PMC5491498
